Paper: PMC7146369
Gene lists read by software from the paper's tables and supplementary files (Rummagene). Names were converted to human gene symbols, whatever the organism studied; row order is not kept.

Column: nutrients-12-00862.nxml--Gene_Transcript
Genes (7): FLG2, FLG, HRNR, LELP1, CRNN, SPRR1B, RPTN
